Paper: PMC10624154
Source: Rummagene, which extracts columns of genes from supplementary tables. Genes are given as human symbols even where the study used another organism, and not in the table's order.

Column: crc-23-0175-s03.xls-Supplementary_Table_3-Unnamed_3
Caption: tumor tissues and ctDNA for each patient was shown in Supplementary Tables S2 and **S3**  Copy Number Variants Detected in Progressive Tumor Tissue and Matched Circulating Tumor DNA for Each AVPC Patient  Click here for additional data file
Genes (14): AR ATM BRCA2 CDK12 CHEK2 CYLD FANCA MYCN NCOR1 PTEN RAD51B RAD51C RB1 TP53

Column: crc-23-0175-s02.xls-Supplementary_Table_2-Unnamed_5
Caption: alterations detected in progressive tumor tissues and ctDNA for each patient was shown in **Supplementary Tables S2**  Somatic Mutations and Deleterious Germline Mutations Detected in Progressive Tumor Tissue and Matched Circulating Tumor DNA for Each AVPC Patient  Click here for additional data file
Genes (26): APC AR ATM ATR BARD1 BRCA1 BRCA2 BRIP1 CDH1 CDK12 CHEK1 CHEK2 CYLD FANCA FOXA1 MYCN NCOR1 NCOR2 PALB2 PTEN RAD51B RAD51D RAD54L RB1 SPOP TP53
